Paper: PMC5453942
Gene lists read by software from the paper's tables and supplementary files (Rummagene). Names were converted to human gene symbols, whatever the organism studied; row order is not kept.

Column: 41598_2017_Article_2912.nxml--Transcription_Factor
Caption: Master regulators were also identified in the Oncopig leiomyosarcomas, including MEF**2**  Master regulators of Oncopig leiomyosarcomasMaster Regulators of Elevated Gene ExpressionSPI1ETV4UBBHMGA1FOSEXOSC3Master Regulators of Reduced Gene ExpressionMEF2CHLF
Genes (8): ETV4, EXOSC3, FOS, HLF, HMGA1, MEF2C, SPI1, UBB
